Paper: PMC10776574
Gene lists read by software from the paper's tables and supplementary files (Rummagene). Names were converted to human gene symbols, whatever the organism studied; row order is not kept.

Column: 41419_2023_6398_MOESM8_ESM.xlsx-Supplementary_excel_1-Supplementary_excel1_The_protein_profile_bound_to_HIF1a_mRNA
Caption: In order to further analyze the specific mechanism by which CRABP2 regulates HIF-**1**  Supplementary excel1
Genes (137): SRSF3, FIP1L1, SCAF4, BCLAF1, PUS10, HNRNPC, DDX54, U2AF1, HDLBP, NOP58, ZCCHC14, SCAF8, G3BP2, CAPRIN1, HNRNPK, SF3B1, DHX36, CSTF2T, IGF2BP3, CENPC, FUS, FUBP1, KHDRBS2, SMNDC1, METTL1, RBM7, TRA2A, HNRNPUL1, AQR, RBM20, APOBEC3G, IGF2BP2, RC3H1, ALYREF, MTA1, LIN28B, TRMT10A, RBM4, NONO, EIF3A, WDR33, ELAVL3, RBM15B, RBMX, DHX9, NXF1, DDX3X, EWSR1, ACIN1, MSI1, RBM15, PCBP2, HNRNPA1, HNRNPD, METTL3, SLBP, TIAL1, PTBP1, EXOSC10, SOX2, CPSF7, CPSF4, HNRNPL, LIN28A, G3BP1, SF3B4, YTHDF1, DDX6, MOV10, RBM22, IGF2BP1, CHTOP, CPSF6, RBFOX1, WDR4, YBX1, ELAVL1, FXR1, NUDT16L1, UPF1, HNRNPM, BCL11B, YTHDC1, SRSF7, LARP1, MTDH, EIF4A3, CSTF2, MSI2, HNRNPA2B1, NUDT21, OAS1, FUBP3, RNPS1, SRSF1, POLR2A, DAP3, CPSF1, QKI, KHSRP, TIA1, TRA2B, HNRNPU, FTO, U2AF2, YTHDF3, RBFOX2, PUM2, MATR3, CTCF, RBPMS, RBM39, KHDRBS1, MBNL2, RBM10, ZC3H7B, EIF3D, TENT4B, TAF15, PRPF8, ZNF800, PUM1, MBNL1, ILF3, TARDBP, LARP4B, RBM47, YTHDF2, SRSF9, CDK1, SF3A3, SND1, TFIP11, FMR1, NAT10, FXR2, CPSF3
